Paper: PMC13665382
Source: Rummagene, which extracts columns of genes from supplementary tables. Genes are given as human symbols even where the study used another organism, and not in the table's order.

Column: v1.xml-Table_1-Gene
Genes (6): AKT1 MAP2K1 MAPK14 PTPN1 RHEB RHOA
